Paper: PMC11821918
Gene lists read by software from the paper's tables and supplementary files (Rummagene). Names were converted to human gene symbols, whatever the organism studied; row order is not kept.

Column: fneur-16-1520554.nxml-Table_1-Participant
Genes (9): SP5, SP4, SP2, SP1, SP7, SP6, SP9, SP3, SP8
